Source: Rummagene, which extracts columns of genes from supplementary tables. Genes are given as human symbols even where the study used another organism, and not in the table's order.

Genes (10): ALAD ALAS2 CLPX CPOX FECH GATA1 HMBS PPOX UROD UROS
Column: diagnostics-11-01343.nxml--Gene
Caption: inherited either as an autosomal dominant (fPCT) or as autosomal recessive (HEP) trait [114] (**Table 3**)  List of genes causative of porphyria. AD, autosomal dominant; AR, autosomal recessive; XL, X-linked inheritance; ERY erythroid-specific; UBI ubiquitousALAS2ALADHMBSUROSGATA1URODCPOXPPOXFECHCLPX

Paper: PMC8391404
